Paper: PMC9808004
Source: Rummagene, which extracts columns of genes from supplementary tables. Genes are given as human symbols even where the study used another organism, and not in the table's order.

Column: main.nxml--Unnamed_0
Caption: requires the participation of writers and erasers, as well as direct donors, namely acyl-CoAs (**Table 1**)  The acylations and their writers, erasers, and donorsC1C2C3C4C5C7C14-
Genes (5): C2, C3, C4A, C5, C7
